Paper: PMC7985067
Gene lists read by software from the paper's tables and supplementary files (Rummagene). Names were converted to human gene symbols, whatever the organism studied; row order is not kept.

Column: Table_1.XLSX-Cancer_-_Normal-Gene
Caption: List of differentially expressed genes in GSE121248  Click here for additional data file
Genes (986): FGA ADH1B KCNJ16 AFM BDH2 PLCXD3 SLC25A18 SLC27A2 TFPI2 S100P MAGEA1 BCAT1 FEZ1 NPY1R SERPINA4 JUN BCO2 LMNB1 TPR PDGFRA CXCL12 MSI2 FCN2 PDE7B SLC17A3 C11orf96 SFN CCNE2 ALDH6A1 CENPU CDHR2 RPS27 SRPX PLXNC1 RHOA SLCO1B1 CHEK1 PBLD CDK1 MASP2 AQP3 REEP6 GBP1 GAS1 TTC39A ACADS ATF5 ELOC DEFB1 MDK UNC93A CENPE BMPER RDH16 AGTR1 N4BP2L1 SPP1 UBE2T ACADL TCIM DUSP6 CKS2 SIGLEC11 NR4A3 G6PC1 ASL MPPED1 RRP15 P2RY13 KIF2A SLC16A4 HAL HGFAC HSP90AB1 GHR SLC51A LY6E UROC1 SLCO1B3 TAT GPT2 THRSP FREM2 SHCBP1 IL33 CXCL11 CD24 SPRYD4 C8B NSD2 CLRN3 CDH19 SLC28A1 COL4A2 SMIM24 MASP1 JDP2 TMEM154 LYZ ZG16 NUP37 PHYHD1 MBL2 RRAGD SLC39A5 CDC37L1 SPATA6L MCM10 GABRP HKDC1 BLVRA TBXA2R EIF5A2 ARK2C JPT1 NCAPG FOS ROBO1 SLITRK6 ECRG4 MRPS23 ZGPAT SLC1A2 ID4 EGR2 COLEC10 LDLR RBIS MAT1A B3GNT5 CRISPLD2 DPYS TENM1 FLT1 CPN2 CD1D GINS1 ACKR5 PAMR1 LRRN3 SOCS5 ARPC5 CFTR PSPH MSH2 MME SSX1 CYP2C8 CDKN2C STEAP3 TAF1A AKR7A3 DNAJC6 DCAF13 UBE2S SULT2A1 CYP2B6 GLYAT PALM2AKAP2 BUB1B CXCL6 PZP CFHR3 GEM PIK3C2G ADCY1 CYP1A1 RBM24 GADD45B ASPN BEX2 KCNN2 IRAK1 PCNA STXBP6 CLEC4M NUSAP1 EGR3 PRKAR2B MCM5 KNTC1 KANK4 RELN HMGCS2 FGFR2 IDO2 PHGDH SYTL5 TK1 KIF4A SAE1 C12orf75 SLC26A2 CDKN3 PDZK1IP1 AURKA ABAT GDAP1 GCDH FCGR2B ABCG2 ANKRD29 AFP SLC51B EPB41L4B SLC41A2 FETUB PPBP CDA SOCS2 HBB LAMC1 SUCO CENPH MTHFD1 FYB2 AGMAT CXCL2 CP SLC25A47 ESM1 IL13RA2 PHLDA1 S100A8 PITPNM3 SEC14L2 CYP3A4 CPAP HAPLN4 DCN PCLAF ITGA2 MAGEA6 TDRKH ARHGEF26 EBF1 SORL1 PLXDC1 PCK1 MAGEA12 POLR2K NOCT SLC2A2 KCNMA1 DTL LPL LTAP1 HOXA13 MCC DNAJC12 MRO NEB MS4A6A CLYBL PCDHB14 MYO5A RIT1 DACH1 SOX4 RAB3B LHX2 HSD11B1 C7 MT1F CLGN ECM1 MPZL1 EGR1 ESR1 SLC6A12 F11 ACSM5 ASPH DNASE1L3 GAS2L3 GMNN CYP8B1 SLC38A6 DEPDC1 SLC7A2 EML6 RASEF INHBE C1RL AKR1C3 NTRK2 ITIH4 MFSD2A XK PON1 LIPC CEP41 RACGAP1 ATP6V1C1 UPB1 KPNA2 NQO1 FEN1 EHHADH MCM7 ALKAL2 KLF4 NME1 TXNRD1 SLC27A5 CKAP2 RND3 KNL1 CETP DIRAS3 COL1A1 ALB GSPT2 TRIM71 TCF21 LPA TPPP2 HSD17B2 XPNPEP2 GNS LOX SMC4 BRIP1 PFDN4 ABCA8 METTL18 RBP5 CNTN3 DUSP16 SULF1 EVA1A WDR72 CCBE1 BGN RFC4 DLG5 EPB41L4A CCL19 CIDEB CCT6A SPDL1 MT1E MCM3 FCN3 CFHR4 PROM1 PTGS2 CACYBP CDCA3 SPC25 CSRNP1 MNS1 SMC2 FXYD2 STEAP4 E2F7 HS3ST3B1 HSD17B6 ZFPM2 ADH6 PEG3 NR3C2 PRR11 MSRA CLDN10 AGXT CPT2 PLSCR4 PTH1R BHMT IL33R GNAO1 TEK CENPK PIGC TSLP PLIN2 IL1RAP KLKB1 ANO1 ZWINT ACSM3 COMT ZFP1 OGDHL SPINK1 PBK DUSP5 SLCO4C1 DEPDC7 TOP2A SOX6 SSR2 CENPQ GSTZ1 EPS8L3 NEK2 CCDC3 CYP3A7-CYP3A51P CCNA2 THBS1 OIP5 SLC46A3 BASP1 CAP2 PDE11A MAP2 TRIB1 CD109 ALDH1B1 TACSTD2 PLA1A COL4A3 SNRPB SQLE AMDHD1 CD58 SLC7A11 ALDOB RAN CCL5 MCM6 CKS1B CYP2C18 ADAMTSL2 GBP2 SMPX CYFIP2 IRX3 TCF19 SAMD5 ACAA1 GJC1 PYROXD2 TUBE1 ZNF595 KIF15 GCH1 GPR146 DKK1 SEMA6D ZBTB41 CXCL14 KIF2C CDC25C ITGB3BP EEF1E1 KIF14 CLTRN NAMPT IGSF3 SFRP1 MCM4 KAZN RNF125 ANG RRM2 ALDH2 AGXT2 GPM6A NRCAM RAB26 KBTBD11 CYP4F2 FBLN5 GSTA4 GIPC2 ADAMTSL3 EDIL3 GNA14 ACSM2A PLAC8 SLC44A5 S100A10 COX7B2 SPP2 MITD1 COCH CAMK2B PAGE4 TBC1D31 FAM151A PIGR ART4 CYP26A1 CENPW TTC36 MMP12 SLC22A7 CYP39A1 MIS18A PIPOX DYNLT5 SKAP1 IGFALS TOMM40L ACSL1 MOGAT1 NAT2 KCND3 CEP55 GPATCH4 RAP2A SDS CMBL KIF18B SLC17A1 HPX SPX LYVE1 UGT3A1 CHST4 GLDC TNFRSF19 UHRF1 ADRA1A ACSL4 GDA SMYD3 GORAB CYP2A6 HSPB1 DTNA ABCC4 ADAMTS13 CYP2A7 PPP1R1A GREM2 RASGEF1B ACACB RCN2 FLVCR1 FYN MT2A PSAT1 CCDC34 PCK2 GSTA1 CCNB2 GPR158 MECOM AZGP1 MT1M TPM1 SLC4A4 ANLN LAMA3 CD5L TRIM16 ATOH8 ANXA10 TMEM237 CCL20 CPS1 KMO MFSD6 ADH1C JCAD PAPPA2 KIF20A NDC80 ATAD2 SULF2 CTHRC1 ITLN1 LCN2 CA5A GTSE1 SNRPD1 HAO2 STC1 IER2 REG3A OLFML3 SPATA18 CA2 EHD3 CYP3A43 TKT ZWILCH WDR76 NR4A2 HPGD LGALS8 FOXP2 CDC6 PROZ PCDH17 RGS5 CD200 SMC3 COL8A1 FLAD1 EBF2 GOT2 SERPINA7 LDHD ZNF883 APOA5 OIT3 PPP1R3B MT1H SLC31A1 ACAA2 CDC20 ADIRF CYP2C9 SRD5A2 FANCD2 ST6GAL2 HAO1 MYO10 CTSC SERPINE1 RBP1 TPX2 SRD5A1 EXPH5 HELLS H2AZ1 UBE2C APOBEC3B BUB1 PGLYRP2 RCL1 ANP32E DMGDH PBX1 AKR1D1 DHRS1 PANK1 CFL1 SERPINB9 FIRRM ADAM9 MCM2 DCXR UBE2Q2 FAM110C ALDH3A1 EPHA3 NUF2 GPC3 ADGRG6 ENAH ZNF385B LMNA OAT PTGIS ZFP36 LUM HYAL1 GDPD1 SERPINF2 COLEC11 HGF TM6SF2 CENPF CYP4V2 ZIC2 PRODH2 SPART CDCA5 FAHD2A PPARGC1A TP53I3 DPF3 TTF2 AVPR1A HS2ST1 ACOT12 MCTP1 PRC1 HMGN4 HPD PLCB1 PLA2G5 MTFR2 IYD PLG TBCE PPM1K SLC10A1 MT1HL1 ASS1 GPD1 AR IGFBP3 TUFT1 C1R DBH ILF2 ASPM CFP STMN1 HMMR PLVAP RBL1 PEG10 ALAS1 FAM169A SPATS2 RIPOR3 SHBG PPP1R3C ACADSB ITGA6 FAM149A DCK CD14 BAG2 IKBIP OSBPL3 SERPINA5 GRAMD1C RFC3 CXCL5 FZD6 TIGD1 ACTG2 ENO3 PODXL IGF1 MCM8 ETNPPL CYP1A2 EZH2 ST3GAL6 CALHM6 FOXO1 GLS2 FOXM1 COL14A1 VCAN BIRC5 CLEC1B ENO1 MRC1 CCN1 HRG ADGRG7 CTH CYP2E1 MCL1 SLC39A10 ETFDH VIPR1 AADAT COL15A1 CDC7 CYP2J2 CDKN2A SACK1D F9 SCARA5 TBC1D16 PRG4 PDLIM5 SLC13A5 PRKAG2 APCS CUX2 CRHBP ANGPTL1 MLIP FBP1 OTUD6B NGFR ASPA MRPL9 PKHD1 ZNF107 DBF4 CCNB1 ABCB4 GYS2 SGO2 OLFML2B HAMP ABCA9 EPHB1 NDRG2 MEP1A ZNF623 TREH SGCE RCAN1 ANXA2 POLE2 TRPM8 PCDH9 NNMT RETREG1 PTTG1 HOXA3 ALYREF CPED1 PTN TDO2 SLC19A3 TMEM45A PALM3 BBOX1 HMGB2 SULT1C2 IQGAP3 SULT1A1 ZNF277 AOX1 EPHX2 MAN1C1 TRIM59 MELK SLC17A2 FNDC5 TKFC DPT COL1A2 EDNRB ZNF652 NR1I2 PGK1 RBP7 FTCD C9 RSPO3 SLC20A1 FABP5 IFI27 TBX15 ADH1A PRKDC PLPP3 MXRA5 EPPK1 CNTN4 ZBED8 PRIM1 COL4A1 SLC38A4 SULT1E1 NR1I3 RAD51AP1 AKR1B10 ANKRD55 CPEB3 NPC1L1 ANKRD27 C6 EPHA2 ADH4 PALLD TUBG1 NR0B2 VASH2 MOGAT2 CCL2 TSEN15 CLEC4G ANK3 CENPL FIGNL1 APOF CD69 CLU LIMK2 SLC22A1 TRIP13 FAM133A JCHAIN RNASEH2A ATF3 SARDH FABP1 DLGAP5 MND1 ITGA9 COXFA4L3 FANCI KIF23 FOSB ZFP62 BMP5 E2F8 FAM13A PRKAA2 KIF11 LONRF1 C8A ST6GAL1 CNIH4 TMEM267 DIO1 GNE APOA1 SLC16A14 RBMS3 SLC25A15 CDKN2B TYMS SIPA1L2 SOCS3 CNDP1 ARPC3 TSPYL5 SIGIRR MKI67 MROH2A VNN1 MT1G HOGA1 MARCO TTK CDCA7 DNMT3L ID1 ABI3BP LRRC1 BCHE PCDHGA4 LGSN MT1X AGBL3 FGF13 SLC9B2 INMT LIFR ECT2 GASK1A UGT2B28 RAD21 SUB1 NOL4 SERPINI1 ALLC NRG1 ACMSD CYP2C19 LEF1 ANGPTL6 FAIM HOXA10 GCKR LECT2 SPRY2 SNRPE MAD2L1 PSMD4 PLIN1 DAO SLC3A1 CHML XDH FXYD1 TMEM100 STIL A1BG PLGLB2 RFX5 THY1 EXOC3L4 DRC8 ARG1 HHIP STK39 GNMT PRSS8 LAPTM4B USP2 ALDH8A1 HLF GBA3 KDM8 MMAA SULT1A2 SLC9D1 HPR LCAT CYP4A11 NXF3 HABP2 STAB2 IGF2BP3 DEPDC1B ARRB1 OTC

Column: Table_6.XLSX-Sheet1-node1
Caption: STRING significance scores of common differentially expressed genes  Click here for additional data file
Genes (425): CENPH CD14 HELLS CP MAT1A PSMD4 KCNN2 C6 ADH6 PON1 KIF11 AOX1 CYP2E1 LMNB1 E2F7 PTH1R SMYD3 LMNA ACSL4 ASPM DTL DACH1 MCM8 GHR ECT2 LDHD ACSM5 SEMA6D CCL2 KPNA2 ACSM2A ADAMTS13 THBS1 GLS2 FLVCR1 MELK EGR3 FOXO1 ACSM3 FOS AFP BCHE MT1M COCH LIPC FYN LPL CYP39A1 BHMT SOCS3 EDNRB ARG1 RBL1 KIF4A ROBO1 TDO2 RBP1 CHEK1 DEPDC1B PKHD1 PRIM1 C8B MT1F SULT1A1 EPHB1 GSTA1 HMGCS2 ASS1 SDS EPHX2 RACGAP1 SERPINF2 PPARGC1A MCM3 KIF23 UBE2T P2RY13 COL4A1 HKDC1 FOSB IL33 ALDOB PLGLB2 TAT ADCY1 COLEC10 RFC4 MT1H ALDH6A1 MME CKAP2 ACOT12 F11 NRG1 KIF18B CCNE2 CCNB1 DLGAP5 RELN ADH1B OAT UROC1 CENPE NEK2 PLCB1 THY1 FCN2 CA5A ANO1 AGXT SFN CYP3A4 CD5L CDKN2B SACK1D CFHR3 TPX2 ALDH2 SLCO4C1 HABP2 KMO CYP1A1 GPC3 ALAS1 TYMS MOGAT1 ATAD2 RAB3B KLKB1 CTH MASP1 AGXT2 CDK1 FETUB PLIN1 GPT2 NRCAM ADAMTSL3 ZWINT MT1E MECOM CDKN2A ADH4 PIPOX APOF MCM10 CNTN4 ACAA1 PSAT1 CDC25C UHRF1 NNMT CCNB2 AADAT COL14A1 MND1 C8A MBL2 FABP1 HOGA1 MAD2L1 CENPU TM6SF2 HMGB2 CYP2A6 CDC37L1 GINS1 CYP2C8 A1BG HAO1 IGF1 IGFALS PRKAG2 NR0B2 HGFAC APCS PTTG1 EBF1 MCM2 IRAK1 HPX COLEC11 ABAT MTFR2 MKI67 F9 FANCI CPS1 EZH2 NR1I3 TBXA2R HMMR ANXA2 SLC39A10 ADAMTSL2 ACAA2 ABCB4 CYP1A2 SARDH SULT1A2 COL4A2 PLG HPR VIPR1 IQGAP3 SRD5A1 SIGIRR BBOX1 CYP2B6 ACACB NR4A2 PIGR CDC20 SHBG LCAT S100A10 SLC22A1 SERPINA4 GTSE1 TKT TOP2A NPY1R FBLN5 SQLE KIF2C HSP90AB1 FBP1 HRG APOA1 ACADL HAMP SNRPB AGTR1 ITGA2 MCM7 PAMR1 PDE7B C1R ETFDH CDA JUN SLC7A11 AURKA CYP2C18 EVA1A PHLDA1 STMN1 NUF2 DKK1 AMDHD1 PPP1R3B CEP55 CYP2C19 LY6E LAMA3 CDC7 SULT1E1 CDKN3 PRG4 NR1I2 STAB2 GBP1 ANLN TUBG1 FGFR2 KIF20A COL15A1 PSPH NCAPG FXYD1 ITGA9 LYZ ACADS PDGFRA BCAT1 CDCA7 AKR1D1 CDCA5 SRD5A2 HBB PTGS2 PLA2G5 ID1 ST3GAL6 CPT2 SEC14L2 MLIP OIP5 GNMT CYP8B1 BIRC5 EPHA2 BUB1B CYP2C9 MT1G GBP2 MCM4 CPEB3 FEN1 FGF13 DEPDC1 LUM GLYAT IDO2 LCN2 UPB1 ITGA6 LDLR H2AZ1 EGR2 ZFP36 RNASEH2A BRIP1 SLC27A2 FABP5 PIK3C2G SPC25 ALDH1B1 GMNN PHGDH NTRK2 PBX1 FOXM1 SERPINE1 CNDP1 C7 IER2 CENPL CYP26A1 SLCO1B1 CCNA2 CCL20 CYP4A11 XPNPEP2 RDH16 EHHADH AKR1B10 OGDHL KIF14 TCF19 CYP2A7 GLDC TK1 BGN FANCD2 PCK1 AGMAT HAO2 ADRA1A STIL ECM1 AR CD1D ENO3 PRKAR2B MCM6 ATF3 ADH1C CKS1B LPA SMC4 NUSAP1 MCM5 PPM1K POLE2 IL1RAP HGF MSH2 NDC80 CENPF HSD17B6 TEK GNA14 SLC2A2 SLC22A7 CKS2 FCGR2B FTCD XDH ESR1 SERPINA7 MT1X G6PC1 HSD11B1 SOCS2 E2F8 ACADSB MASP2 CXCL2 CENPK SLC51B BUB1 LAMC1 KIF15 VNN1 SHCBP1 KNTC1 ACSL1 SPDL1 CCL19 SLC4A4 CYP2J2 PRC1 CPAP CDCA3 DPT HOXA3 UBE2C APOA5 LONRF1 CD109 IGFBP3 MRC1 SLC28A1 SPP1 PBK CENPW CXCL12 AKR1C3 RRM2 RAD51AP1 FNDC5 CAMK2B TTK PLAC8

Column: Table_6.XLSX-Sheet1-node2
Caption: STRING significance scores of common differentially expressed genes  Click here for additional data file
Genes (413): GYS2 ZWINT SDS EZH2 WDR76 C8B C8A ZIC2 TRIM59 APOA1 SLC1A2 FYN NGFR AFP TFPI2 CENPU CHML ASPM NR1I3 SQLE INMT NDC80 LCAT CENPL SLCO4C1 NPY1R ACOT12 CYP4F2 NR1I2 PCK1 CYP2C9 ALDH2 STXBP6 ACADL TBXA2R CDKN2C LMNB1 HAL CD69 GMNN HPD E2F7 KIF14 HABP2 SERPINF2 EGR2 CD109 OTC ACACB ASPA SLC10A1 C7 GCDH LCN2 SULT2A1 DNAJC6 MCM5 SPP2 HPX ECT2 RRM2 OIP5 SERPINE1 FCN3 HS3ST3B1 THRSP SORL1 AKR1C3 HGF TAT LPA HKDC1 ALDH1B1 UPB1 HOGA1 F9 DCXR HSP90AB1 H2AZ1 HSD11B1 ITGA9 LOX FOSB CTH AGXT ACADSB ALDOB CETP KNTC1 RACGAP1 MT2A CCNB1 HOXA10 CENPF ACMSD COL4A2 HPR NAMPT CYP2C19 CDC7 CYP26A1 EVA1A UBE2T PRKAG2 TYMS ACSL4 LYZ ESR1 G6PC1 FABP1 CYP4A11 MCM8 CYP1A1 CENPW SULT1A1 NCAPG EDNRB AURKA FEN1 FXYD2 CYP1A2 DTL FOXM1 IDO2 APOA5 ADAMTSL3 ADH1A CEP55 SNRPE MASP2 PIPOX SERPINA7 SLC22A1 EHHADH KIF20A THBS1 ADH4 HSD17B6 GDA CDCA3 DMGDH CAP2 ABCG2 PDGFRA MT1X SARDH GSTA1 GPT2 MAT1A GINS1 IL1RAP MKI67 MDK PDE11A CDC25C AVPR1A BCHE A1BG TK1 DUSP5 COL14A1 KIF2C NUF2 S100A8 MNS1 SPDL1 BIRC5 ART4 TCF19 BBOX1 CYP2C8 P2RY13 ANLN POLE2 TRIP13 PANK1 SULT1E1 NR0B2 PTGIS ASS1 CXCL12 KIF11 PLIN2 GCKR CNDP1 KLF4 MASP1 ECM1 ADH1B PSMD4 AOX1 RNASEH2A PRIM1 IQGAP3 APOBEC3B GNMT FETUB FTCD NTRK2 TUBG1 HRG FOXO1 CD14 JUN HAO1 CCL20 SLC27A2 NQO1 AMDHD1 CCNB2 CCL19 HMMR HMGB2 KLKB1 ADRA1A GADD45B CDCA5 CYP2J2 PLXNC1 RBL1 CXCL14 DAO PTH1R S100A10 PRR11 KIF4A DIO1 APOF AGXT2 LHX2 LAMA3 KIF15 GTSE1 LYVE1 SLC51A CA2 BHMT MT1E AKR1B10 PLG IGF1 KMO RBP5 CNTN4 UHRF1 ADH1C COL4A1 UBE2C MCM4 MT1H NAT2 DEPDC1B BRIP1 ADAMTSL2 MND1 CKS2 FANCD2 VNN1 ACAA2 GLS2 FOS TTK CCL2 ALDH8A1 CDC6 ANXA2 SFN FANCI CKS1B ACAA1 FCN2 ANK3 HBB AKR1D1 LIPC CDKN3 CFP CDC37L1 PON1 DCN COL8A1 OGDHL SRD5A1 ADH6 EBF1 MCM6 ATAD2 MCM10 MBL2 PIGR IL33R HSPB1 ATF3 PBX1 CP CYP3A4 PSAT1 SOCS2 SOX6 NEK2 CENPE CKAP2 SULF2 ITGA2 TOP2A HELLS CYP2B6 EGR1 CAMK2B ADCY1 CYP2C18 PTTG1 SULT1C2 SERPINI1 GLDC MCM7 ACADS LMNA LEF1 PRKAR2B CDKN2B ABAT OAT NR3C2 MOGAT2 LUM MSRA STIL LPL AGTR1 ABCB4 CDK1 MECOM TSLP SPP1 CCNE2 ENO3 XPNPEP2 FCGR2B GNA14 NUSAP1 C6 TPX2 ENAH MTHFD1 SOCS3 FABP5 EPHA3 TKT GNAO1 MELK MT1F GPC3 COL15A1 CHEK1 CCNA2 SMC4 PBK MCM2 ARG1 RFC4 MSH2 PCK2 SFRP1 THY1 GBP2 DKK1 SHCBP1 CDCA7 AR EPHA2 PPARGC1A CYP2A6 HSD17B2 CPAP FGF13 ANGPTL1 PLCB1 EPHX2 SPC25 PHGDH IGFBP3 MAD2L1 DEPDC1 DLGAP5 HPGD BUB1 CENPH C9 SLCO1B1 PTGS2 COLEC10 UBE2S CDC20 JDP2 PSPH BUB1B ID1 RBP1 BGN KPNA2 C1RL KIF23 PRC1 SEMA6D APCS KCNMA1 LAMC1 STAB2 RAD51AP1 SPRY2 DPYS IRAK1
